Paper: PMC9051163
Source: Rummagene, which extracts columns of genes from supplementary tables. Genes are given as human symbols even where the study used another organism, and not in the table's order.

Column: 41392_2022_Article_1003.nxml--m
Caption: role of Myc, a well-known proto-oncogene, in tumor cell growth and proliferation.338 In addition, NSUN**2**  RNA modifying regulators of m5C in human cancersNSUN4ALYREFNSUN2NSUN6DNMT2ALKBH1NSUN5NSUN1NSUN3YBX1
Genes (10): ALKBH1 ALYREF NOP2 NSUN2 NSUN3 NSUN4 NSUN5 NSUN6 TRDMT1 YBX1
